Source: Rummagene, which extracts columns of genes from supplementary tables. Genes are given as human symbols even where the study used another organism, and not in the table's order.

Genes (44): TTK, MSH2, ATRX, ATR, RAD52, DNA2, MSH5, EME1, ADARB1, RAD17, MSH6, LIG4, XRCC5, RAD50, REC8, DMC1, MLH3, SLC39A1, MSH4, SLX4, FEN1, XRCC6, ATM, GEN1, HFM1, FANCM, MLH1, SMC6, MND1, RTEL1, SUN1, PMS1, SPO11, EXO1, MRE11, DNASE1, XRCC4, MUS81, MSH3, PSMC3IP, SMC5, RAD51, BRCA2, BRCA1
Column: msystems.01379-23-s0005.xlsx-S14-Table_S14_Details_of_meiosis-related_genes_downloaded_from_the_UniProt_database

Paper: PMC11237667
